Source: Rummagene, which extracts columns of genes from supplementary tables. Genes are given as human symbols even where the study used another organism, and not in the table's order.

Genes (1500): GLCE, PLK3, AKAP7, PVALB, ADM5, CCDC80, WDR86, GALNT12, SNCAIP, XCL2, SHC2, RAB11FIP1, MOGAT1, THBS2, SLC28A1, ATXN7, RBM47, ERN1, FSD1L, SHISA8, TMEM161B, PAMR1, CREBRF, DHRS7, FAM199X, TRIM15, MCTP2, MAFB, MLEC, MBOAT1, FUT2, MAGI1, INF2, ZBTB40, SLC6A6, SFRP1, TJP3, GPR55, CALHM2, DAD1, GUCY2C, GSK3B, SERF1A, ANKHD1, MEST, DAZL, FNDC1, BBOX1, PCSK1, PLA2G2F, PRODH, ZCCHC12, LAMA3, FBXL8, MEP1B, SUCLG2, DACH1, NHERF4, JCHAIN, NDFIP1, LRBA, SIT1, CLIC5, SLC2A13, PYCR1, FAM216B, MSRA, SLC16A14, MSLN, IL1B, GAL3ST4, ACER3, PPM1E, SLC66A2, CRACR2A, PM20D1, SH2D3C, WNT2, SYNPO2, CD79A, ANKFY1, MOB3B, EIF1AD, FXYD5, SFRP4, NAALADL2, GALNT7, F3, RETN, PDXK, SNX13, MIER3, FLRT3, ARL8A, AGO4, PHETA2, HK2, LAP3, BTRC, ADAMTS10, ABHD18, STX17, MAGI3, PPA1, SH3PXD2A, FADS1, COPZ2, IFI6, AGT, AKAP6, DDN, ASB9, CLCN3, HEXA, SH3BP4, METTL4, POU2F2, COXFA4L2, ZFHX4, GPX7, LTA4H, RNF112, TTLL7, TNS4, HSD17B12, CLUH, AEBP1, FMNL3, EEIG2, PEAK1, NFASC, CABLES1, MXRA8, F5, WNT9A, SPSB1, TST, CDC42EP4, IGFBP6, CHI3L1, POFUT2, RFXANK, C4BPB, XDH, NKX3-1, COMMD5, PLEK2, PLS3, KRT35, MARVELD2, KIF5B, MAP3K7CL, PKP2, TMEM256, PAPSS2, RGS5, GET1, RAB34, EXOC3L1, ADAMDEC1, PSMB9, CLEC6A, SLC31A2, VKORC1, TBC1D16, KLHL14, CZIB, APOL3, SPOPL, SOCS7, LRP6, HSF4, PIK3IP1, PLXNA4, DBNDD1, MARCKSL1, DNAI3, ADAMTS18, MYCL, THY1, SERPINF1, ATP8B1, VSTM2L, AMZ1, KLHL22, POU2AF1, BAMBI, ATP6V0D2, DUSP16, GANC, AS3MT, LGALS3, RCAN3, TTC22, KLHL42, ITPKA, EPB41L4B, EFS, SGMS2, SPARC, F11, KIRREL1, UBE2QL1, C1QTNF2, C2, PRRG2, RGCC, SRM, ACOT2, ZSWIM4, B3GAT3, STRA6, MROH2B, ITGB5, NNAT, AGL, SEMA7A, HTRA1, PRR16, NAGA, DHRS12, MAL2, ITGA2, SNX8, LPCAT1, IFT22, NBEAL1, COL5A2, HSD17B14, AK3, HYKK, CD63, DENND4C, FKBP10, B3GNT9, RGS19, FMOD, NT5DC1, PHYH, GPR107, SPHK1, PLXNA2, TRIM31, SIRPB2, GLIPR2, TPM4, CIB2, GPR84, CASS4, GPD1L, SPIB, USP53, TTLL1, CARMIL1, OLFML3, AKR1B1, NCAM1, EIF1B, FTL, ANKRD22, GLS, ACSM3, SYNJ1, NR5A2, SLC22A5, KLF5, TOM1L1, TRIM36, CCR5, DNLZ, CHPF2, BRINP1, CAPN13, ADAMTSL4, NES, ADAMTS14, NREP, LRATD1, PCOLCE, PPARGC1B, VIM, TANC1, SVBP, SYDE2, BACH1, BCL7C, GPNMB, ST18, SLC7A2, CGN, PPIP5K1, HHLA2, FSCN1, SYNM, GNB3, THEM4, SLC27A3, PTN, PDPR, DHDH, DPP7, GUSB, CADPS2, PAX9, CTHRC1, TMIGD2, DUSP14, S100A11, GDF10, MYO5B, SORT1, PCCB, KIF12, STAT1, SLC17A9, GFPT1, ADCY3, MOB3A, RAB27B, LRP3, EPDR1, PIK3C2A, RHPN2, PALS1, IL18R1, FAM43A, QPCT, BOC, HOOK1, ABAT, ANPEP, GAS2, LIMD1, MYO7B, OBSL1, SAMD11, STPG4, LARP1B, RNPEP, FBN1, CADM4, SPON2, SMPD1, CCDC3, ZNF521, FGD4, FZD4, SIPA1L3, GLIS2, TESK2, S1PR3, SLC66A1, PCYOX1L, MDFIC, PODN, NRXN2, LOX, TRIM25, GNAQ, STAR, SECISBP2L, LYPD6B, PDPK1, CCNT1, SH3RF2, PACSIN1, LHFPL6, RHBG, FCER2, GMDS, MMP3, CRABP1, MYOCD, CERS4, LCAT, TUSC3, RHOD, FAM135A, TET3, NGF, ADRA2A, PRC1, COL4A3, ATPAF1, SYTL2, AMER1, FAABTP, FRS2, TRIM2, TNNT3, LLGL1, PDLIM2, SERAC1, ANKRD13B, ZDHHC23, GPSM1, MFAP4, BCL2L15, UHMK1, ATRX, FHIP1A, UBR3, PTX3, MMP14, SURF2, NOX1, TSKS, SLC9A2, COL3A1, SEPTIN5, RAB11FIP4, HCST, RMND5A, KIAA0232, AHI1, DOCK5, VASN, DLGAP3, CACUL1, HINT3, RNF130, CAMKK1, PLD1, SCN1A, GALK1, TMPRSS6, TBL1XR1, NLGN2, ACSS2, NAIP, SFT2D2, POGLUT2, GNAI2, ACVR1B, FBXO44, SLC10A2, IGDCC4, MAP7, ADAMTS2, DGKI, BEGAIN, FAM20A, ATP1A1, ME2, FZD3, TTR, FAP, TCF3, CLIP3, GPC2, CASP1, ARSI, MANBA, COL1A2, ATP7A, ATXN3, FBXO15, SPTLC2, FAM20B, RAD54L2, MALL, ME1, PRKAA2, ANXA7, OSM, GPBAR1, MAGED2, CDK2AP1, LPCAT2, ST14, ZKSCAN8, EVI5, IPMK, SH3KBP1, RENBP, CHST1, CASP7, PCGF5, PMEPA1, EREG, SNAI1, CAPN3, SSC5D, PCBP4, ATF7, RAB26, MESD, RAPH1, KIR3DS1, ITGA11, FRK, B9D2, THBS4, DDAH2, ZNF428, PTHLH, ITPK1, PDGFC, STEAP2, PTPN22, ATE1, SCARA3, ATP2B4, MAP9, PLEKHA7, PPP1R14B, INSR, NHSL1, KCNK12, SLC4A4, XCR1, MYL6B, PER1, RNF180, TMEM163, CTSD, LGR4, CRISPLD2, CAMK2N1, CFTR, CCR3, NTNG2, UNC13B, LIPG, PRRX1, TLN2, NME8, P4HA2, FER1L6, PRRG4, PLS1, MTF1, UGT2B10, PLEKHH1, PLEKHG4, HAPLN3, HEYL, FEZ1, S100A4, STXBP5, EPHB3, FCGR2B, CFAP161, PTGDS, SUSD1, TTYH3, COL6A2, KLRC1, ILDR2, PPEF1, RAB3IL1, SMAGP, SAG, SERF2, TSPYL5, LY6E, GTF3C4, HHIPL1, VOPP1, LEPR, GZMA, FZD8, F2R, NNT, EHF, SFXN3, EHD3, YPEL4, BMP3, CDK18, TMEM164, TM4SF18, DLX4, POLR3H, SLC11A1, FAH, LRRC51, NT5DC2, UNC5CL, ADAM12, RAP1GAP2, MOSPD3, CRAMP1, SH3GL2, ALDH9A1, SLC22A23, SLC30A4, DHRS3, B4GALNT3, MCEMP1, CHPT1, CXCL9, LMCD1, SPRY2, ITCH, LAG3, IRX3, ZNF385A, USP43, SPPL2A, PRKCA, CCN4, ROBO2, PDGFRL, DEXI, NTRK1, GLB1, TRIM72, NINL, BRI3BP, RNF122, GRHL2, IFNG, DIPK1A, MFAP2, PAQR3, PDP2, GALT, ZCCHC14, PRKG2, TMTC4, PPARGC1A, IL1A, PAIP2B, FAM13A, PYGL, TPBG, PROM1, MIOX, TEX264, SOX18, GATAD1, PBX4, PDHA1, FBXO16, COMMD4, URAD, SELENOM, ADCY9, EXOC6B, SLC39A7, C6, PLEKHA6, CSRNP1, RGS6, MGST3, SSX2IP, EGLN3, MAP4K4, DUSP2, AKAP1, SATB2, ARR3, NPM3, RNF144B, IFIT3, EMC9, PTPN3, SDS, SFRP2, ENG, LOXL1, GLT8D1, CDKN2A, CARD14, PDGFRB, MAN2A1, SVIL, SOCS1, CRYBG1, SLC23A1, PCK2, PLOD3, RARRES1, NR1H4, LACC1, MEX3B, EPB41L3, EMP3, ELOVL4, PRSS35, SH2D5, PTPN7, RNASEL, CLCF1, PHLPP2, IL33R, ZDHHC19, CDO1, ZNF414, DNAJC12, CPXM1, ZCCHC2, HVCN1, GRAMD1C, GSDMB, GNAI1, PTK7, RNF128, SMURF1, NUMBL, PTGER2, IL4I1, SLC38A5, NYNRIN, PAQR6, NCKAP5L, PANX1, EFNA2, CCDC24, B2M, RHBDL1, GDF6, SERPINH1, MEOX1, NR2F2, CROT, GRAMD2A, GPC1, BEND6, ANLN, ZYG11B, RCAN1, MEIS3, MLXIP, ANKUB1, CA2, GALNT16, LPP, NHP2, PSMG4, SLC8A1, HP, MAGEL2, KCTD17, P4HA3, ETS2, SLC39A13, LRP4, SCARB1, ARHGEF5, CALML4, FAM171A2, UPK1B, ANKRD1, ID3, TRPV2, USP32, CX3CR1, CCNA1, SSH1, EGFR, S1PR4, RBM33, RFLNA, CD109, ACCS, TIMP2, RTN4RL2, CEP72, BEND3, FCHO2, PDCD1, SLC67A2, NEURL1, GABRE, ATRN, DNASE2, CLIP2, PLA2G4F, KLF9, PRRX2, TAP1, RAB11FIP5, FAAH, STAC, ST6GALNAC4, FADS3, IGSF5, WT1, SERTM1, KIF1B, KIR3DL2, ZNF771, LUM, XKR9, EPHX4, GCNT4, RPL22L1, SPP1, HLF, PGM2, RAD21L1, SYNJ2, LRRC66, CORO2A, STON2, SLC68A1, CASZ1, IDO1, CYB561, AHNAK2, ISG15, ACADM, CCN2, TNC, HLCS, ALOX12, ROS1, AHDC1, TMED3, CAPN8, CNPY4, PDE4DIP, BSPRY, FAM13B, BCL2L14, MDFI, TIMD4, ELOB, OLFML2B, SIX1, ALDH1A1, LY96, FZD5, MCUR1, P3H2, SIX4, ARL5B, DIP2C, LPIN1, MAGED1, IGFALS, TENM3, SH3BP5, ATP2C2, TMEM132E, CILP2, CDKN1C, ADCY2, DLX3, CD248, RASGEF1B, CPLX1, PPFIA3, CSNK1G1, SH3BGRL2, PLXDC2, MREG, VSTM4, EML4, FBXO17, CXADR, CD276, RASGRF1, SHCBP1L, APOE, OAF, ASAP3, FJX1, SIGLEC10, ATXN1L, LMF2, B4GALT2, ACAP3, SLC27A2, EPOR, LIMCH1, REXO2, OSR2, PITPNM3, GALNT15, C1QTNF1, SLC5A8, TUFT1, GALNT3, G6PC3, ACP2, AREG, PGLYRP2, ANKRD29, GJA1, SORBS2, CD2AP, MAP1LC3C, ARHGAP26, THAP8, BMP1, RCE1, TNFRSF25, MKX, MAP3K12, ZBTB16, MYO6, TACC1, TMC7, UEVLD, TWIST2, ANGPTL2, PPARA, KCNG1, GRINA, ASXL2, TCF23, SPON1, TSC1, LMTK2, CPZ, WEE2, MCU, GAS6, NRGN, LRRC19, SNAPC2, OLFM2, FNIP2, SNRNP25, PUSL1, SIK2, TBC1D9, SLC35B4, SCARF2, MSX1, TBX21, NEURL3, KCNC3, COPRS, DUSP5, RCOR2, BEX3, MXD1, IL26, CPT1C, SCN4B, FADS6, ELOVL6, KIR2DL5A, PLOD2, DPY19L3, SEL1L3, CBR1, CMTM3, DMD, NCKIPSD, DKKL1, SCNN1A, SCN4A, DKK3, HIPK3, INSRR, SFN, SHISA4, COL1A1, TYRO3, LRP8, IRF1, CHN1, SH2D4A, FKBP7, IER5L, UGT8, CAVIN3, OTUD7B, FIBIN, P3H4, AMBP, CPXM2, GDA, IL20RB, RGS20, FBLN7, GPAM, CXXC5, SRD5A1, JMY, HIPK1, MBD4, SLC3A1, FBXO25, OGFOD2, CSTB, POMGNT2, MAP4K2, GRIN2D, NRAP, PRR7, CHST14, APOA5, RBP4, TLX1, PPFIBP2, ERAP1, GPX4, GEMIN7, CXCL2, FLNB, GPR37, CAPN6, TWIST1, TMEM182, NIBAN1, PPP1R18, STAC2, KAT6A, CLEC10A, NR3C2, CD79B, NAPSA, STK38L, NT5C3A, ANXA1, MRC2, KIAA0753, BRINP2, IKBIP, SLC2A10, KIF13A, IDH2, MGAT4D, SLC19A2, NPL, INKA1, IQGAP2, RERG, GABPB2, CHPF, MMP2, EPS8L2, TMEM35B, PYCARD, CDC42BPG, MYB, PFKFB2, IL20RA, MMP28, CLCN4, TMEM132D, CTSB, TBXA2R, CDH1, VWF, YOD1, MGAT4A, SEPSECS, NUAK2, COL12A1, CPEB2, B3GNT7, PRICKLE2, SGSH, CASP3, STC2, COL13A1, TTC39B, ADAMTS12, CELA1, CXCL11, LAMC2, CYB5R1, KATNIP, PODNL1, VSTM5, FKTN, COL6A1, GNG2, MMP16, ELOVL5, AIRE, DENND11, WIPI1, TNFRSF13C, CYP2C18, MYO10, ANXA2, COL5A1, DLG3, PTPRF, PLSCR3, DTX3, GAREM1, PHACTR2, PLCH1, ERICH3, TSHZ2, PSENEN, TRPM3, COL26A1, KMT2A, GJA4, BICDL2, ETV1, MAP3K13, DNM3, HSD17B11, TREM2, HK3, TGM3, S1PR2, FADS2, ECM1, CACNA1G, COL11A1, GPRC5C, FFAR1, NT5DC3, MS4A8, ADGRB2, CHAD, DNAH2, SMPDL3A, BCAS4, GLP2R, ROBO1, P3H1, DNM1, PDLIM4, TCEA3, ABO, MPP1, PRKAB2, CXCL8, ARHGAP5, TREML2, LRRC55, HEG1, TSPAN6, CTSK, FAAP20, CD24, ERMP1, ANXA4, CAMK2N2, CASP6, PRR13, TINAG, PTGIR, CHST10, NCOA2, F2RL1, PECR, MARCKS, HHEX, FSTL1, DNAL1, GPR15, FBLN5, RNF43, ZDHHC8, CDS1, MPP7, HCFC1R1, RNF24, GALM, LGALS1, EEPD1, SWAP70, KDM7A, E2F7, BPNT1, PTPRJ, FAM180A, LRRC58, TOM1L2, BOLA2B, GPX8, EPM2AIP1, MUTYH, TNFSF15, SLC51B, KCNK6, POLE4, MAP1B, FAM167B, STEAP1, CDH11, GAS2L3, ADGRE3, CPD, ATP9A, CYP1A1, PLVAP, RPS6KL1, PKDCC, CD96, LIPH, FN1, TUBAL3, ATP11A, ASPN, PYM1, RABAC1, S100A16, MTMR9, NFKBID, IQGAP1, GSDME, FGF7, UCP3, FAM117B, MGAT5, SLC12A2, FNIP1, SLMAP, MYOC, FGF18, TENM4, EPB41L5, PREPL, SHANK2, GATM, FOXS1, FABP5, SIDT2, CYBA, IGFBP2, MUC13, MYOM1, CXCR4, KRAS, PLD2, CERCAM, C1QTNF5, ATXN7L2, CREB3L1, SAMD9, CD101, GASK1A, CMAS, CD244, GAB3, PARVB, CASTOR1, KLF7, CKAP4, CYB5R2, SLC35A3, PLAGL2, PLEKHH3, JOSD2, GALNT10, SERPINB1, NCKAP1, PPM1F, LMO2, TNN, DEGS1, CCDC50, CGREF1, MEGF9, ARPC5L, NHSL3, CRABP2, CDK5, MAOA, ATP4B, ZPBP, LFNG, ITGB6, BMP5, SLC35D1, TSPAN1, DPF3, SLC25A15, SYNE4, GBP4, COL8A2, CBFA2T2, CNNM4, EFEMP2, PLOD1, EPHX2, ATF6, ARRDC4, BST1, TMEM236, TMEM45A, CA12, TMEM144, SETBP1, ITGAE, DCN, ZSWIM5, BLK, SGPP2, PARP14, PC, SLC44A4, FPGT, AFF4, TRIM59, FOXO3, SOX6, AMOTL1, DDT, JCAD, IFNLR1, MNMIP1, SLC46A2, RELCH, HDAC4, NR2C2, PDE9A, STAMBPL1, NFATC1, PSD3, CRACD, SLFN14, TGFBI, DENND1B, MGP, LBH, FCN1, MYH14, NAALADL1, PPOX, KDELR3, TFDP2, ECE2, SGCE, SPTLC3, ADGRG7, ACAN, SLC7A10, PLCB1, TRPM4, NEO1, UAP1L1, SETD7, GRAP, ABHD14A, HS2ST1, MRAS, BMPR1A, IL27, SEMA6A, TMEM44, PATJ, SNTB1, PREX2, FGD6, GCC2, ACKR4, ACOX1, LOXL3, BOK, APAF1, TMED8, PPIC, ARNT2, TRIB3, SLC25A24, CES2, KIF13B, LANCL2, XIAP, CUEDC2, REM1, SEPTIN8, IQGAP3, KLRK1, DPP4, NUPR1, CBLN3, ZBP1, LTF, SYT12, SPNS2, BTBD19, ANXA8L1, NLRC5, TMEM119, TYROBP, CLEC11A, KIAA1671, LRRC17, ECSCR, SRPX2, PKN2, TMEM150A, LTBP2, LAMTOR4, PRKAR2A, FAM20C, TMED1, THSD7B, DAAM2, CHDH, LCN2, SOCS6, AQP3, GRM3, GBP5, NRIP1, LCORL, TFAP4, TGFBR1, MEF2B, ADCY4, PLD3, CYP27B1, SHLD1, IGSF10, SCML1, FBXO30, GPR141, TXNDC16, TPST1, VAT1, KIFC2, ELF3, ACAP2, NR6A1, ROBO4, FCAR, FBLN2, PRAF2, HEATR5A, SAR1B, RCN3, DOK3, LGALS8, BLNK, PIP5K1B, CPPED1, ERO1A, SCN1B, SNAI2, UGGT1, ARHGEF28, SRI, RAVER2, LLGL2, GPR162, BACE2, RASL11B, MBOAT2, SH3GL3, ZKSCAN1, ZNF296, TMEM116, SLCO4C1, MIF, SLC35F2, SNAI3, MAGEH1, CCL26, SRA1, PPIF, VWA1, THOC6, CPNE2, TGFB3, BGN, P2RX7, ENTPD1, STEAP3, LRFN4, TBCB, BATF2, HYCC1, EBF1, NBEAL2, RARG, TBC1D8, JDP2, CRTAC1, SETD1B, ART3, RPS6KA3, ATP2A2, PPP1R14C, DLG4, TRMT112, ADAMTS16, ABHD8, AP3B2, HCN2, ZNF609, THBS3, AOAH, ABHD2, CHML, SPATA18, C1QTNF6, SLC26A2, ZBTB41, PDE8B, UBR1, RRAD, ACE2, FZD2, SH3BGRL3, STPG1, CTTNBP2NL, ABCA3, CASR, MEX3D, CYP11A1, ZSCAN31, STX3
Column: Table_2.XLSX-Jej_PPGC86_Jej_PPPBS_DEgenes_ID-Unnamed_3
Caption: expressed (fold change ±1.5 fold; adjusted p < 0.05) when compared to uninfected DPPs (**Supplementary Table 2**)  Click here for additional data file

Genes (28): IL12B, IL18, TNF, IFNB1, YWHAZ, IL2, EBI3, CXCL8, IL12A, GAPDH, IL22, IL1A, IL27, IL15, IL21, IL4, IL6, FOXP3, ACTB, TGFB1, IL10, TGFB3, IL1B, PPIA, IFNG, IL17F, IL17A, H3-3A
Column: Table_1.XLSX-Sheet1-Supplementary_Table_1_List_of_primers_used_in_this_study
Caption: consisting of PerfeCTa SYBR Green SuperMix (Quanta Biosciences, Inc.), 300 nM of gene-specific primers (**Supplementary Table 1**)  Click here for additional data file

Paper: PMC7272674
